Paper: PMC7933364
Gene lists read by software from the paper's tables and supplementary files (Rummagene). Names were converted to human gene symbols, whatever the organism studied; row order is not kept.

Column: 41598_2021_84645_MOESM6_ESM.xlsx-Лист1-Unnamed_8
Caption: development of EH (whole blood, tibial artery, left ventricle of heart, etc.) (Supplementary Table **6**)  Supplementary Table 6
Genes (8): SNX21, MMP12, WFDC3, MMP7, PLTP, SLC12A5, MMP1, MMP27
